Source: Rummagene, which extracts columns of genes from supplementary tables. Genes are given as human symbols even where the study used another organism, and not in the table's order.

Genes (169): AACS, ACADS, ACOXL, AGXT2, ALDH1A2, ALDH5A1, ANO1, ARHGAP18, ARNT, ARSB, ATP13A4, AXIN1, AZI2, BANK1, BCAS3, BCLAF1, BIRC3, BMP5, C4A, CAPN3, CASP8AP2, CASQ2, CAV3, CBX4, CCK, CCL11, CCL20, CD4, CD44, CDC42, CDKL3, CEP57, CHD7, CHD8, CITED1, CUL7, DSCAML1, EGLN1, ELL3, F11R, FA2H, FLG2, FZD5, GAREM1, GHRL, GMFG, GOLGA7, GPR15LG, H4C4, HDGFL3, HECW2, HESX1, HMCN1, HSPA4, HSPB1, ID2, IFI16, IFNA13, IFNB1, IL12B, IL15, IL5, INHA, IRF7, ITGA1, ITGAV, JCAD, KCNA3, KCNA5, KCNH1, KDM4D, KDM5A, LAMTOR1, LCP2, LDHA, LGR4, LPL, LRP6, LRRC26, MAFA, MAIP1, MAP3K20, MAP3K6, MAP4K4, MAVS, MKKS, MRPL57, MST1R, MYLK, NBL1, NCAM2, NDFIP1, NKX3-2, OGT, OR52N4, OR8H3, P2RX4, P2RY12, PARL, PARVA, PEX13, PJA2, PKP2, PLXNA1, PPP2CA, PPP3CA, PRDX2, PRKAR2A, PRKCE, PROX1, PSMA1, PSMA6, PSMD2, PTCH2, PURA, PYGL, RAB11A, RBPJ, REG1A, RNASEK, RNF123, RNF148, RPE65, RPL23, RPL26, RPS3A, S100A1, SEBOX, SERPINC1, SETD5, SIGLEC10, SLC2A4, SLC5A5, SLC8A1, SLMAP, SMARCC1, SMO, SOCS6, STAT6, STIM1, SULT1A3, SYK, TAF3, TBC1D10C, TCAF1, TENM3, TEX14, TGFA, TMEM204, TMPRSS2, TNFAIP3, TNFRSF14, TNRC6C, TOLLIP, TPM1, TRA2B, TRAF6, TRIM72, TRPC5, TRPV4, TSLP, TTR, TWF1, USP44, USP47, VAMP7, VWA1, WNT10B, ZNF93
Column: bt-30-1-98-supple2.xlsx-GO_BP-Unnamed_721

Genes (167): ABCB4, AKR1C3, AMIGO1, AP1AR, APLN, APP, AR, ARF1, ATG13, ATP8A2, BAG6, BARHL2, BBS7, BCAR1, BCKDHA, BCOR, BMI1, BMP8A, BSG, C3AR1, C4B, CAV1, CCDC39, CCKAR, CCL13, CCL21, CCND1, CCNI2, CCNK, CCP110, CD28, CD63, CDK14, CEND1, CFC1B, CHAF1B, DDRGK1, E2F8, FA2H, FANCM, FBXL19, FBXW7, FIS1, FLVCR2, FZD4, GGCT, H4C6, HAND2, HDAC10, HGS, HSP90AA1, HSPA1A, HSPA5, IFNA14, IFNG, IFT122, IL13, IL18, IL5RA, IL6, INHBA, IRAK4, ITGA3, ITGB1, KCNA4, KCNB1, KCNC1, KEL, LASP1, LEP, LRP1, LRRFIP1, LTBP1, LTBP3, MAN2A1, MAP1LC3A, MSL2, MSX1, MYLK, MYO1A, NADK, NAT10, NCK1, NDC1, NIBAN2, NLRC4, NR1H4, NRIP1, NRP2, NUMB, NUP58, NXN, OR56A5, OR56B2, OR5T3, P2RX7, PABPC1L, PAG1, PEX19, PICALM, PIH1D1, PIWIL1, PLAA, PLXNA1, PLXNA2, PPP1R1B, PPP1R2, PPP3CB, PREX1, PRKAR2B, PRLR, PSEN1, PSMA2, PSMA7, PSMD3, PTK6, PTN, PTPRM, RELA, RHOB, RHOJ, RIPK2, RNF216, RPL27, RPS6KA1, RPS6KB1, RPTOR, S100A7, SLC1A3, SLC25A20, SLC26A5, SLC6A1, SLC8A3, SLC9A4, SLF2, SNAP25, SPARCL1, STEAP4, STIL, STMN3, STX1A, SYT1, TBXT, TFAP4, TGFB1, THOC1, TMEM175, TMEM38A, TNF, TP53, TPR, TRIM15, TRIP12, TRPC6, TRPV6, TSPY2, TSPYL5, TUBA4A, TYW1B, UBE2O, USP30, USP37, USP47, USP5, XBP1, ZEB2, ZFP36L2
Column: bt-30-1-98-supple2.xlsx-GO_BP-Unnamed_722

Genes (164): ABCB1, ACTA1, ADGRV1, ANAPC1, APLN, APRT, ARHGAP29, ASCL3, ASIC4, ATF7IP, ATM, ATP6V1B1, AVP, AVPR1B, BMP7, C4A, C4BPA, C5AR1, CASK, CBFB, CCDC71, CCL14, CCL22, CD38, CD6, CDC42BPB, CLSPN, CNOT8, CREBZF, CT45A3, CTSA, CXCL10, DYNC1LI1, FOSL1, FZD8, FZD9, GAB2, GDPD3, H4C12, HSP90AB1, HSPA1B, HSPA8, IFNA16, IFNK, IFT140, IGBP1, IHH, IL15, IL36G, IL6, IL6R, ILF3, INPP5K, IRS2, ISL1, ITGB1, ITGB3, KAT2B, KCNA5, KCNAB1, KCNC2, KCNH2, KIRREL1, KLF5, KLHL22, KLK1, LCK, LGALS1, LGALS3, LRP6, LTBP2, LTF, MAFA, MAP1A, MBD3L1, MBD5, METTL14, MIER1, MKS1, MPPE1, MSGN1, MSX2, MT1HL1, MT3, MTMR9, MVB12A, MYO7A, MYOD1, NEDD9, NEXMIF, NIPAL2, NLRP12, NR1D2, NR2F1, NRP1, NTM, NTNG2, NUP133, OR52N5, OR5T1, OR5T3, P2RY1, PER2, PEX2, PGLYRP1, PLXNA2, PLXNA3, PLXNB1, PPP1R2, PPP2R3C, PPP3R1, PRKCA, PRKCH, PRMT6, PSMB1, PSMD4, PTGIS, PTK6, PTK7, PTPN1, QKI, RAPGEF2, RB1CC1, RBP4, REN, RIPOR1, RPL30, RPS27L, RPS6KA3, RYR1, S100A8, SIPA1, SLAIN2, SLC2A1, SLC48A1, SLC6A4, SMO, SMOX, SORL1, SOX14, SPATA31C2, ST8SIA4, STK3, STRIP2, STX4, SYT4, TAC1, TGFB2, TLR8, TM9SF4, TMEM100, TMEM43, TNFRSF1A, TNFRSF6B, TOPAZ1, TP53BP2, TRPM2, TRPV4, USP9X, VASH2, VMA22, XPO1, ZCCHC9, ZFP91
Column: bt-30-1-98-supple2.xlsx-GO_BP-Unnamed_723

Genes (164): AAAS, ABHD16A, ACTL6A, AHNAK, ALOXE3, APOA1, ARAF, ARF1, ARHGAP12, ATF4, ATOH1, BAG5, BANK1, BAX, BCL2, BMAL1, BMP6, BMPR1A, BNC1, BOLL, BRK1, C19orf12, C4B, C4BPB, CACTIN, CALCR, CARMIL1, CASP3, CASQ1, CBL, CCL15, CCL23, CD47, CDK5R1, CEP57, CEP85, CNTN2, CPLANE2, CPVL, CT45A5, DEFA1B, EIF2AK3, EIF6, FADD, GATAD1, GPATCH2, H4C11, HSPA4, HSPB1, IFNA17, IFNA2, IGF1, IGSF9, IKBKG, IL18, IL1A, IL1B, IL6R, IL6ST, IMPDH1, INS, ITGA2, KCNA6, KCNJ1, KIAA0586, KIRREL2, KLF9, KLK2, KRIT1, KRT38, LEF1, LEP, LGALS3, LGALS9, LRP5, LYN, MAGEF1, MAML3, MAP1B, MAP3K13, MAP3K20, MMRN2, MTF1, MYO10, MYPN, NANOS1, NCOR1, NDUFA13, NEDD9, NR2F2, OPA1, OR52N2, OR56A5, OR5T1, OR8K1, OXR1, P2RY2, PBX1, PER2, PEX5, PHYH, PIK3C3, PLAC8, PLPPR4, PLXNB3, PML, PPP2R1A, PPP3CA, PPT1, PRKACA, PRKCA, PRKCB, PRKCE, PRTN3, PSMD5, PTK2, PTPN2, PTTG1IP, RASIP1, REST, RHOT1, RPL23, RPL27A, RPS6KB1, RYR2, S100A9, SAXO6, SCARF1, SECISBP2, SH3TC2, SIX1, SKIL, SLAMF8, SLC2A3, SLC30A10, SLC34A1, SLK, SMC1A, SNAP25, SOCS3, SOX2, ST8SIA1, STK4, STXBP1, TAL1, TAOK1, TCEAL7, TGFB3, TMIGD1, TMPRSS3, TOP1, TP73, TRIB3, TSC1, TSGA10, UBE2L6, USP17L2, USP9Y, UXT, VPS18, VPS25, VPS35, ZEB2, ZRANB1
Column: bt-30-1-98-supple2.xlsx-GO_BP-Unnamed_724

Genes (167): ABCC8, ABHD5, ADAMTSL2, AIM2, AKT1S1, ALDH1A2, AMIGO2, ANXA9, ARHGAP44, ARHGDIA, ARHGEF7, ASAH2, ATP7A, AVP, BCKDHB, BMP2, BMPR2, C4BPA, C5, CAMSAP3, CASQ2, CCAR2, CCDC40, CCL16, CCL24, CCR2, CDC50A, CELSR1, CENPS, CHRNA9, CXCL14, DPF2, DUSP22, EIF4E2, ERMN, FABP9, FBXW7, FIGLA, FNIP2, FOXJ2, GAN, GGNBP2, H3-4, H4C3, HERC5, HMGCLL1, HSP90AA1, HSPA8, HTR2A, IDH2, IFNA21, IL1B, IL4, IL6ST, IL7, ILK, IMPDH2, INPP5D, ITGA3, ITPKA, ITPKB, KCNA7, KCNJ2, KLKB1, KMT2D, KRT37, LETM1, LIF, LRIG2, LRRC7, LTA, LY6H, MAP2, MARVELD3, METTL16, MIA3, MUC1, MYBL1, MYOC, MYOZ2, NALF1, NCK1, NCOA5, NCOR2, NDRG4, NECTIN1, NELL1, NEO1, NOD2, NOX5, NUCKS1, NUDT1, NUP107, NUP58, OPRK1, OR11H7, OR52E6, OR5M9, OR5T1, OTULIN, P2RY4, PBX3, PCGF6, PCLAF, PDCD1, PHOX2B, PIGA, PIN1, PKN1, PLA2G7, PMAIP1, PMFBP1, POLD4, PPP1R8, PPP1R9A, PPP3CB, PRKCB, PRKCQ, PSMA3, PTGS2, RASAL3, RET, RHOC, RHOU, RIF1, RNF111, RPL28, RPS27A, RPS6KA5, RUVBL1, RYR3, S100A12, SAMD4B, SELENOK, SESN2, SLC25A1, SLC30A6, SLC3A1, SLC4A9, SLC9A1, SLIT1, SOX3, SOX6, SPHK1, STIMATE, STK11, SUMO2, TACR3, TBX1, TBX6, TCIM, TFPI, TGFBR1, TMEM38A, TNFRSF18, TNFSF11, TOP2A, TPR, TRIM25, TSG101, TUSC3, UBE4A, UNC119B, VAMP4, YBX3, YTHDC2, ZFAND1
Column: bt-30-1-98-supple2.xlsx-GO_BP-Unnamed_725

Genes (168): ACADSB, ADIPOR2, ADM2, ANGPT4, APH1A, APOE, ARID5B, ATF1, ATM, AVP, AXL, B2M, BARHL2, BBS2, BCL2L1, BDKRB2, BECN1, BMP7, BMPR1B, BMPR2, BNIP3L, C2CD5, CACNA1I, CALR, CCKAR, CCL17, CCL25, CCNB1IP1, CCT3, CD4, CDC16, CDK5RAP2, CDON, CHD7, CRTAC1, CXCL8, DCLRE1B, DLGAP5, DNAJB12, ENHO, FEZF1, FTO, GDF3, GLRA3, H4C8, H4C9, HEG1, HSP90AA1, HSP90AB1, HTR2B, IDO1, IFIH1, IFNB1, IFT57, IL11, IL2, ING2, IRAK1, ITGA5, ITPKB, ITPR1, JCAD, JPH4, KCNA10, KCNE1, KCNJ3, KIF14, KIF2A, KNG1, KRT36, LAIR1, LGALS9, LONP1, LSM2, LTF, LYN, MACIR, MAIP1, MAP4, MAP4K4, MAPKAPK2, MCTP1, MNS1, MPV17L2, MSANTD1, MTNR1A, MUC5B, MYB, MYCN, NCK2, NDRG4, NEFL, NF1, NKD2, NPFF, NUP155, OPRL1, OR11H4, OR52E8, OR5M10, P2RY6, PBK, PDIA2, PELO, PHACTR4, PIGC, PJA2, PKD1, PKN1, PML, PPP1R7, PPT1, PRKAA2, PRKCB, PRKCZ, PRPF40A, PSMA4, PSMB2, PSMD7, PTK2, PYCR3, RAB1A, RAB9B, RAPH1, RDH5, RECK, REST, RHOH, RNF103, RNF186, ROCK2, RPL29, S100B, SEMA6A, SETD5, SIX1, SIX4, SKAP2, SLC25A35, SLC4A11, SMYD2, SNCA, SNX6, SORT1, SOX9, SPATA31A1, SPTBN4, SUMO1, SUPT6H, TAF1, TBX2, TCF4, TEX101, TGFB1, TGFBR2, TNFRSF11A, TOP2B, TP63, TRIM11, TRPM2, TRPM8, TRPT1, TYROBP, UBE2V2, VAMP2, ZFYVE16, ZFYVE28, ZNF821
Column: bt-30-1-98-supple2.xlsx-GO_BP-Unnamed_726

Genes (163): ACSBG2, ADGRB1, ADGRG1, AGGF1, AGRN, ARF6, ARHGEF10, ARRB1, ASIC2, AVPR2, AXL, BAX, BDNF, BGLAP, BLMH, BMP15, BMP2, BMP4, BMPR2, C2CD2L, C4BPB, C5AR1, CACNA1H, CACNA2D3, CARD11, CARTPT, CCL18, CEP192, CERS4, CKAP5, DAZ4, DNAJA3, DTNBP1, DUOXA1, EDF1, EIF2AK3, EIF4A3, ELOVL6, FASTKD5, FBXL12, FBXO44, FXR2, H4C2, HIF1AN, HSP90AB1, HTR2C, IFNB1, IFNG, IGF1R, IL12A, IL18RAP, IL2RA, IL9, IMPA1, INHA, IRAK2, IRGM, ITGB1, JAGN1, JAK2, JAM3, KCNB1, KCNJ4, KIDINS220, L1CAM, LALBA, LDB1, LHX9, LIG4, LTK, MAP6, MARCO, MICALL2, MUL1, MYBL1, MYOD1, MZB1, NABP1, NAE1, NBL1, NCOA1, NEUROD1, NF2, NFE2L1, NUP93, OFD1, OPRM1, OR52E4, OR5M1, OVOL2, P2RY11, P3H2, PCNA, PDE3B, PIAS1, PIGF, PIWIL2, PKD2, PLA2G6, PNLIP, POM121, PPP1R8, PPP3CC, PRKCD, PRKD1, PRKDC, PSMA1, PSMA5, PSMB3, PTBP2, PTPN3, PURA, RAB15, RAB1A, RAG2, RFX4, RGS2, RHOA, RHOG, RIPK4, RPL31, SAA1, SCN3B, SGTB, SH3RF1, SHANK1, SLA2, SLC1A2, SLC25A23, SLC30A5, SLC34A1, SLC39A4, SLC6A6, SLC8B1, SMARCA1, SMO, SMURF2, SNRNP70, SORL1, SOX10, SUMO1, SUPT20H, SYK, TAF2, TBX5, TCF3, TGFB1I1, THBS1, TP53, TRIM8, TRRAP, TSC2, TUBA8, TWF1, UCN, USP7, VAMP7, VAMP8, VCL, WDR1, XCL1, ZC3H12A, ZGPAT
Column: bt-30-1-98-supple2.xlsx-GO_BP-Unnamed_727

Genes (164): ABCG1, ADAM17, ADGRB1, ANKRD13A, APOA2, APOD, ARF3, ARHGAP44, ARHGEF6, ASAH2B, ATP13A4, ATP1B1, AXIN2, BBS4, BBS7, BEND3, BMP5, BNIP3, C6, CACNA1G, CAV1, CBR1, CCDC136, CCL19, CCL2, CCNA2, CD14, CDC42, CEACAM1, CEP89, CFB, CHCHD10, CHD7, CUL1, CUL7, CX3CL1, CXCR2, CYB5R5, DIAPH3, EED, EEF1E1, EGLN1, ERBIN, FASLG, FASTKD3, FURIN, GFUS, HSPD1, HYAL2, HYAL3, IFNG, IGF2R, IL12B, IL22RA1, IL36R, IMPA2, INHBA, IRF1, ITGB2, JAK3, JUN, KCNC1, KCNJ5, KIF11, LAMA2, LIMS2, LOX, LRSAM1, LY6H, MAGI2, MAPK1, MAPT, MCIDAS, MEGF11, MESP1, MFHAS1, MICAL2, MRNIP, MTUS1, MYBL2, MYH9, MYO18A, MYOG, NAA15, NEUROD2, NFE2L2, NHLRC3, NR1H2, NT5C3A, NUAK1, NUBP1, OGFOD1, OR52E5, OR9G1, OSM, OTUD7B, PARP9, PDE4B, PEX14, PHF6, PIGH, PJA1, PKHD1, PLA2G2C, PLAA, PODXL, PPP1R10, PPP1R1B, PPP2CA, PPP3R1, PRCP, PREX1, PRKCD, PRKCE, PRR5L, PSMA2, PSMA6, PSMB4, PSMD8, PTPN11, PUM1, PWP2, RAB2A, RAB7A, RGN, RGS2, RGS4, RND3, RPL32, RTN4R, SCN3B, SH3TC2, SKP1, SKP2, SLC27A1, SLC39A7, SLIT3, SMAD3, SNAI1, SOX11, SOX4, SPINK7, SRD5A3, STIL, SYK, SYNJ1, TAF7, TBXA2R, TENT5C, TGFB2, THY1, TLR9, TMEM108, TP53INP2, TP73, TRAK2, TRPM3, TSG101, URM1, UTRN, VCP, WDPCP, ZEB1, ZNF462
Column: bt-30-1-98-supple2.xlsx-GO_BP-Unnamed_728

Genes (164): ACTA2, ACTB, ADAM9, ALKBH5, ALS2, APLN, APOA4, ASIC2, ATG4C, ATL1, ATP5IF1, BAIAP3, BMP4, BTBD7, C1QTNF8, C1RL, C5, CALCR, CALM1, CATSPER3, CCL19, CCL20, CCL5, CCNA1, CD180, CD83, CDC5L, CDC7, CDK1, CHAC1, CLRN1, CTR9, CYCS, DMRT3, DNASE2B, ERRFI1, FAT4, FBXL19, FGF19, GAL3ST4, GRID2IP, H3C15, HECW2, HNRNPM, HTR2A, IFNG, IFNK, IFNW1, IGFBP3, IL10, IL13, IL18R1, IL26, IL33, IL4, IMPDH1, INHBB, IRF3, ISLR2, ITGB3, JUN, KARS1, KCNC2, KCNJ11, KCNJ6, KHSRP, KIFC1, KLF5, KMT2C, LAMP1, LAPTM4B, LRP1, MAPK1, MAPK3, MAPKAPK2, MARK1, MEGF10, MRPL33, MT4, MYC, NASP, NCAM1, NEUROG1, NFKB1, NID1, NLRC5, NME5, NOX5, NR0B2, NUP58, OR56A3, OR5AK2, P2RX7, PCOLCE, PCSK6, PCYOX1L, PDCD5, PDE4D, PDGFD, PFDN2, PIK3C2A, PLAGL1, PPM1F, PPP1R9B, PPP2CA, PRDM11, PRKAB2, PRKCE, PRKDC, PSMA7, PSMB5, PSMD9, PTPA, PTPN12, PXN, RAB3A, RASAL2, RBM23, RGS4, RIF1, RNF25, RPE65, RPL34, SAP30, SDCBP, SEC16A, SELENOS, SERPINB4, SESN2, SHCBP1L, SIAH1, SKP1, SLAMF1, SLC25A53, SLC26A6, SLC7A2, SMAD4, SMARCA4, SMO, SMPD1, SNX1, SOD1, SP100, SPINT1, SRGAP1, SRGAP2C, SYNJ2, SYT1, TAL1, TBX3, TCF12, TGFB3, TIAM1, TMEM100, TMEM175, TNFSF4, TPR, TRADD, TRIM7, TRPV6, TTK, USP17L2, VDAC1, VEGFA
Column: bt-30-1-98-supple2.xlsx-GO_BP-Unnamed_729

Genes (166): AACS, AP1AR, APOA1, AREG, ARF4, ARRB2, BDH1, BMP6, BNIP3, BRMS1L, CALM1, CASR, CAV3, CCL19, CCL21, CCN1, CCNB1, CCR2, CDC45, CDK5R2, CEACAM1, CEP19, CHMP6, CHRNA9, COP1, CTNNBIP1, DCUN1D2, DDA1, DUSP21, DYNLT1, EPC1, ERRFI1, FA2H, FBXW7, FOXJ2, GALR3, GTPBP1, H4C5, HACE1, HDAC3, HGS, HNF1B, ICAM1, IGBP1, IGSF9, IL10RB, IL15, IL4R, IMPDH2, INHBC, INPP5D, IRF4, ITGB1BP1, ITGB8, JUNB, KCNC3, KCNJ8, KIAA0753, KIF25, KLF4, LAMA2, LAMP2, LEP, LMNA, LRP2, LRP4, LYN, MACC1, MAIP1, MAPK1, MAPK3, MAPK8, MARCKSL1, MATN2, MRGBP, MYCN, NARS1, NBN, NCAM2, NF2, NFKBIA, NINJ1, NMI, NOS1AP, NOX4, NR1H4, NUP153, NYAP2, OR56A5, OR5B2, ORAI2, PEBP1, PER2, PFN1, PIK3C2B, PINK1, PLCE1, PLK1, POM121, PPP2CA, PPP2R1A, PRKACA, PRKCI, PRM3, PRUNE1, PSMA3, PSMB1, PSMB6, PSMD10, PSMF1, PTPN1, PTPRA, RAB3B, RAC1, RAD23A, RARA, RGS10, RIT2, RNF170, RNF43, ROCK2, ROPN1L, RPL35A, SCEL, SDC1, SFMBT1, SKP2, SLA2, SLC6A3, SLC7A4, SMPD2, SNX4, SOCS2, SOCS5, SOS1, SOX18, SPATA20, SPHK1, SPOCK1, SPTBN1, SS18L2, SYT4, TAT, TBL1XR1, TBX1, TGFBR1, TLR3, TLR7, TMEM165, TRABD2B, TSC2, TSSK3, TTR, TUB, TUBB2B, UBAC2, UGT1A4, USP15, USP17L2, VASP, VDR, VEGFB, VMA22, VPS11, VPS35, ZC3H8
Column: bt-30-1-98-supple2.xlsx-GO_BP-Unnamed_730

Genes (160): ACD, ACTA2, ADAM12, ADIPOQ, ALG9, APOA2, APOBEC1, APOH, ARF4, ATF4, AZGP1, BBS4, BCL6, BMP7, BNIP3L, BPIFA1, C5AR1, CAND1, CAPN8, CASQ1, CBFA2T3, CCL1, CCL21, CCL22, CD1D, CDH1, CEP350, CHRNA6, CHST11, DDX39B, EVL, FANCI, FBF1, FGF19, GID4, GPIHBP1, GPR174, GPR37L1, H4C13, HELZ, HIF3A, IDO1, IGF1, IL12A, IL18, IL6, INO80B, INS, INSM1, IQCB1, IQGAP1, IRF7, ITPKA, JUND, KAT2B, KCNC4, KCNIP4, KDM3A, KIF22, KIRREL3, KLHL1, LAMA3, LCN2, LHB, LRP6, LYN, MAP2K6, MAPK3, MAPK9, MASTL, MCF2, MTRF1, MYF5, NCK1, NCK2, NDP, NEURL1, NFATC2, NFKBIL1, NIN, NINJ2, OR10A6, OR5B12, PAFAH1B1, PARL, PARVA, PFN2, PHOX2B, PIK3C2G, PLRG1, PPP2R5B, PPP3CB, PRAMEF1, PRDM15, PRKAA1, PRKD1, PRMT6, PRNP, PSMA4, PSMB2, PSMB7, PSMC5, PSMD11, PTPA, PTPN11, PTPRD, RAB4A, RAD21, RAD23B, RARRES2, RGPD8, RHAG, RPL36AL, RRM1, RTL10, SEMA3E, SEMA6A, SFTPA2, SGPL1, SLC16A1, SLC27A1, SLC30A6, SLC6A4, SMAD7, SMARCC1, SNCA, SOS1, SOX2, SPACA1, SPATA9, SPHK1, SPP1, SRC, SRR, STEAP4, STRA8, STXBP5L, SYNJ1, TAC1, TBC1D10C, TBXA2R, TCF7, TERT, TGFBR2, THOC1, TLR4, TNFSF14, TRAF7, TRIM46, TRIM56, TSG101, UBE2R2, UGT1A1, VCP, VEGFC, VIP, VPS4B, VRK3, WNT4, YTHDC2
Column: bt-30-1-98-supple2.xlsx-GO_BP-Unnamed_731

Genes (159): APOA4, APOE, APP, AREG, ARF1, ARSA, ATM, ATP1B2, ATP8B4, BAG5, BEST1, BID, BMPR1A, CACNA2D3, CACNG7, CALM2, CAMKK1, CASQ2, CAVIN4, CCL2, CCL23, CCND2, CD40, CDC34, CLEC6A, CPAP, CXCL12, DCAF6, DDRGK1, DEFA1B, DGAT2, DNAJC10, DNLZ, EIF2B3, EIF3E, EIF5B, FOSL1, FRMPD4, GFRA4, GPR55, H4C1, HNF1A, HNF1B, HSD17B8, IL12B, IL7, ILK, INPP1, INSR, INTS3, IRF8, ITGA2, ITPKB, KALRN, KCNJ9, KDM4A, KIF5B, KPNB1, LAMTOR3, LCOR, LCP2, LDB1, LHX1, LRP5, MAPK10, MAPK7, MARVELD3, MDM2, MID1IP1, MTMR2, MYF6, NCBP1, NDN, NFE2L2, NIPAL2, NKX3-1, NR2F1, NRP1, NTNG2, NUP153, NXN, OR4X1, OR5AN1, PAK1, PCP4, PDCL3, PDGFA, PGM5, PHF10, PIK3C3, PIP4K2C, PPAT, PPP2R1A, PPP2R5A, PRAMEF2, PRAMEF4, PREX1, PRKAA2, PRKAG3, PRKCA, PRKCQ, PRNP, PSAP, PSMA5, PSMB3, PSMB8, PSMD12, PTN, PTPA, PTPRE, RAB5A, RAB7B, RAD23B, RAP2C, RARA, RHNO1, RHOG, RIPK2, RNF125, RNF146, RPL37, RRM2, RRM2B, RSAD2, SAV1, SHANK3, SIGIRR, SKIL, SLC17A1, SLC25A19, SLC4A3, SLC7A10, SLC9A1, SLIRP, SMPD3, SOAT1, SORL1, SOX1, SOX4, SPATA16, SQSTM1, SRF, SRI, STIMATE, SYNJ2BP, TACR2, TBC1D7, TBX20, TGFBR3, TLR8, TMPRSS11F, TNF, TOLLIP, TXK, UBASH3B, VDAC2, VSNL1, WASHC5, ZC3H12A
Column: bt-30-1-98-supple2.xlsx-GO_BP-Unnamed_732

Genes (157): AJUBA, ALG13, ARL4D, ARSB, ATM, ATP6V0A4, BACH1, BAG2, BANP, BCL2, BMP4, BMPR1A, BMPR1B, BOK, BRAF, BTNL2, BTRC, C6, C7, CALCR, CALM1, CAND1, CARS2, CCL24, CCL3, CCR2, CD28, CDC20, CDKL3, CEP290, CHCHD10, CHST11, COL18A1, CTSA, CUL5, CX3CL1, DLG5, EIF2B5, ENDOU, FBXW7, FGD6, FGFBP1, GMCL2, GMIP, H4C14, H4C4, IAPP, IGF1, IGF1R, IL12RB1, IL7R, ING2, INS, IPO5, IREB2, IRS2, ISLR2, ITGA2B, JAK1, JCAD, JPH4, KCND1, KCNJ10, KIF18A, KIT, KRT20, LAMA4, LEP, LIF, MAPK13, MECP2, MIDN, MSMO1, MTSS1, MYDGF, NFKB1, NKX6-2, NLRP12, NME2, NOD2, NONO, OR2S2, OR4D10, PDGFB, PDX1, PER2, PIK3CA, PIK3R1, PLAC8, PML, PPP2R5A, PPP2R5D, PRCP, PRDM9, PRKCI, PRKCZ, PROM1, PSMA6, PSMB4, PSMD13, PTPA, PTPRC, PTPRF, PTPRQ, PUM1, RAB43, RAC1, RAD51, RAPGEF2, RARB, RBBP6, RERE, RIN2, RIOK3, RNF6, RPL18A, RPL37A, S1PR2, SCN3B, SELL, SHARPIN, SLC26A6, SLC34A1, SLC39A4, SLC9A7, SLITRK2, SNRPN, SORD, SOX2, SOX9, SREBF1, STK24, TAX1BP1, TCF21, TCF3, TCF7L2, TFAP2E, TG, TH, TICAM2, TMUB2, TNFAIP3, TRIM36, TRPV1, TRPV5, TSSK1B, TUBGCP6, TULP1, USP17L2, USP27X, VDAC3, VPS33A, VPS9D1, VWF, ZEB1, ZFHX3, ZSWIM5
Column: bt-30-1-98-supple2.xlsx-GO_BP-Unnamed_733

Genes (161): APOE, ARHGEF11, ARPIN, ATP6V1D, BAIAP2L2, BARHL1, BECN1, BID, BLM, BMP5, BMP7, BMP8A, BMPR1B, BMPR2, BRK1, BTG1, CAMSAP3, CCL3L1, CCNA2, CCND3, CD80, CDK16, CFAP74, CHD7, CLN6, CPNE1, CRTAM, CST7, CUL1, CUL3, CXCL12, CXCR1, DERL1, DRAXIN, EAPP, FADS1, FAM13B, FBXW7, GPR65, H4C6, HAP1, HERC1, HMGA2, ID1, ID2, IGF2, IL13, IL33R, IMMP2L, INHA, INPP4A, IRAK1, IRF4, ITGA4, JAK2, KCND2, KCNJ11, KCNQ5, KDR, KIF14, KIF3C, KIRREL1, KLF4, KLHL25, KRAS, LAMA5, LAT2, LGALS3, LTF, MAN2B1, MAP2K1, MAP2K4, MAP2K7, MEF2A, MKKS, MRPL24, MYO6, MYPN, NEDD4, NGF, NLE1, NODAL, NOG, NOS2, NR1D1, NUP214, OR4D9, OR5D13, PDGFRA, PIK3CB, PKD1, PLBD1, PLOD3, PLXNA3, POLE3, POR, PPP2R5D, PPP3CA, PRKCB, PRKCE, PRKDC, PRKN, PSMA7, PSMB9, PSMD10, PSME1, PTN, PTPRG, PTPRJ, RAB6A, RAC3, RAD51C, RARG, REG1A, RHOA, RIN1, ROBO1, RPL10A, RPL38, RPN2, SC5D, SCPEP1, SECISBP2L, SEH1L, SERPINA2, SERPINE1, SHROOM3, SLC19A1, SLC2A1, SLC4A1, SORD, SOX10, SOX3, SOX6, SOX9, SPIN2B, SPPL2B, SPRTN, SREBF2, STAR, TCF7, TEK, TERT, TGFB1, THBD, TNFRSF11A, TNFRSF4, TNFSF4, TP53, TTYH3, TULP2, TUSC3, TYRO3, UAP1, ULK2, USP17L1, VEGFA, VPS25, WASF1, WFS1, ZRANB1
Column: bt-30-1-98-supple2.xlsx-GO_BP-Unnamed_734

Genes (157): AACS, ACOD1, ACVR1, ADAMTSL4, AIMP1, AKT1S1, ALS2, APOB, ARF1, ARHGEF17, ATG3, BAG6, BIN2, BMP4, BPIFB3, BTRC, CALM3, CAMK2N1, CARD9, CARMIL1, CAV1, CCL25, CCL4, CCNB1, CCNE1, CCR2, CD74, CD86, CDC42, CDK5RAP3, CEND1, CENPW, CEP295, CERS4, CLOCK, CXCR2, DNAJC3, EAF2, EIF4A3, FBXW7, FIGNL1, FOXJ2, GABRQ, H2AB2, H4C12, HDAC10, ID4, IGF2, IGFBP3, IHH, IL23A, INHBA, INPP5A, IRAK2, ITGA2, ITGAL, JUN, KCND3, KCNJ12, KIF5A, KISS1, LAMB1, LANCL2, LGALS3BP, LOX, LOXL3, LPCAT1, LYN, LZTR1, MANBA, MAP2K5, MAP4K2, MEF2C, MT4, MYOD1, NEK2, NGFR, NLE1, NOS3, NOTCH1, NPRL3, NRIP1, NTN4, NYAP2, OR10V1, OR5D16, OSMR, OTOR, PALM, PAX2, PDCD2, PHOX2B, PIK3CD, PKD2, PNPT1, PPP1CA, PPP2R5D, PRAMEF22, PRDM11, PRKD1, PROS1, PSMB1, PSMB5, PSME2, PTPRJ, RAB13, RAD23B, RAD51D, RDX, REG1B, RELN, RGS6, RHOA, RNF111, ROBO2, RPL39, RPS3, RRAGC, SALL4, SCD, SLC4A2, SLC8B1, SLIT1, SNAI2, SNX19, SOS1, SOX11, SOX4, SREBF1, SSTR5, STAB2, STAT3, STK32B, STK33, SYBU, SYT8, TAOK2, TCF21, TF, TFAP4, THBS1, THBS2, TP73, TRIM24, TSSK6, TULP3, TYMS, UBAP1L, UBASH3B, VCPIP1, VIL1, WASL, WNT7A, YWHAE, ZC3H8, ZEB1, ZSWIM5
Column: bt-30-1-98-supple2.xlsx-GO_BP-Unnamed_735

Genes (156): ACTN4, ANKH, APOLD1, AQP1, ARHGAP15, ARHGEF10, ASIC2, ATOH1, AUP1, AURKA, BEX1, BOK, BRIP1, C7, C8A, CAMSAP3, CAPRIN2, CAV1, CAV3, CCL5, CCN1, CCN3, CCNF, CD6, CDK5R2, CHD7, CLDN1, COPRS, CRIPTO, CYP4F12, DDX41, DHDDS, DNAJB12, DNAJC5, EFL1, EGLN1, ELMO1, EZR, F11R, FAS, FBXL15, FHDC1, FZR1, GOLPH3, H2AB1, H3C7, H4C11, HDAC7, ICAM1, IGFBP4, IGFBP5, IL15, IL36R, IMMP2L, INHBB, INPP5B, IRF3, ITGAM, ITGAV, ITGB1BP1, JUP, KCNE1, KCNJ13, KIF5B, KIT, KL, KRT18, LACRT, LAMC1, LGALS9, LGMN, LRP1, MAPK1, MAPT, MBD2, MEIS1, MRPL19, MYOG, NADK, NCK2, NEUROG1, NFKBID, NKX2-2, NLRP2, NMUR2, NOD2, NR2F1, NSMCE3, OR5W2, OR6X1, PCDH12, PEF1, PIK3CG, PKHD1, PLEKHA1, POU3F1, PPP1R9A, PRAMEF15, PRKCQ, PRKN, PRKX, PRSS8, PSMB2, PSMB6, PSMG2, PTAFR, PTN, PTPRK, RAB20, RAB27A, RAC1, RAD51, RAG1, RELA, RNF14, ROCK1, RPL41, RPS6KB1, SCP2, SEMA3E, SFRP1, SLC12A8, SLC35D3, SLC4A2, SLC66A2, SLIT3, SMARCD3, SOX10, SP3, SPINT4, SREBF2, STAC, STING1, SUDS3, SULT1E1, SYNJ2BP, TCF12, TFDP1, TIPE3, TNFRSF8, TNFSF13, TPD52L1, TRPM3, TSPO, TXN, TYRO3, UPF1, USP9X, VWC2, WNT3A, XCL1, XRCC5, YWHAH, ZGPAT, ZNFX1, ZSWIM6
Column: bt-30-1-98-supple2.xlsx-GO_BP-Unnamed_736

Genes (157): ADAM9, ADTRP, AIM2, AIMP2, AOC3, APP, AQP2, ARF6, ARID1A, ATP1A4, AVPR2, BID, BLM, BMP6, BMPR2, BRIP1, BRSK2, CACNA1A, CACNA1D, CALM1, CALM2, CAPN3, CASR, CAV3, CCL7, CCN1, CCNG1, CD46, CD9, CDKL5, COL20A1, CTIF, CX3CL1, DHFR, DRC2, DUSP22, ELOVL4, EPB41L5, FAM170A, FARP2, FGF18, FOXL2, GPR15LG, H2BC11, H3C7, H4C3, HDAC8, HIF1AN, IFIH1, IKBKB, IL17A, INHBC, INPP5D, IRF7, ITGB1, ITGB3, KARS1, KATNAL1, KCNJ14, KDR, KIF5C, KLF11, KLF13, KMT2E, LAMC2, LAPTM4B, LATS1, LIF, LNPEP, LRP6, LRRC4C, LRRC8A, LXN, MAPK3, MASP1, NEFM, NFKB1, NHERF1, NKX6-1, NPAS2, NR2F2, OR6M1, OR8H2, OTUB1, PARD6A, PAWR, PIK3R1, PKIA, PKN1, PKP1, PLPPR3, PNP, POLA1, POU3F3, PPM1F, PPP1CB, PPP1R12A, PRKACA, PRL, PRNP, PROK1, PSMB10, PSMB3, PTK2, PTPRR, RAB27B, RAB8A, RAD52, RAF1, RAG2, REN, RFPL1, RGPD6, RNF128, RNF207, RNF7, RORA, RPL36A, RPS6KA5, RYR1, SCARA3, SFRP2, SLC2A10, SLC2A9, SLC6A2, SLC6A4, SMARCD3, SMS, SON, SOX9, SP1, SPG11, STIMATE, STK11, STYK1, SYT8, TAOK3, TBC1D13, TCF21, TEK, TET2, TFDP2, THAP11, THRA, THRB, TNFRSF12A, TRAF2, TRIM21, TRPV4, TSPAN33, TYROBP, UBA52, USP17L4, USP9Y, WARS1, WNT3A, ZNF536
Column: bt-30-1-98-supple2.xlsx-GO_BP-Unnamed_737

Genes (152): ADGRG1, ADIPOQ, ANGPT4, APP, ARF5, ARHGAP11B, ASAP3, ASB1, ATF1, BAIAP2L1, BMPR1A, BMPR1B, BTK, C8A, CABP4, CACNA1B, CALM3, CAPRIN1, CARD9, CCDC39, CCL8, CCNG2, CHMP6, CXCL10, DEPDC5, DLL4, DNAJB9, DYSF, EIF2AK3, EIF6, ELOVL7, FBXL12, FCHSD2, FGF16, FZD4, GLIS2, GPR174, H1-7, H2AC11, H4C8, HAVCR2, HDAC4, HEG1, HIP1R, HORMAD1, IL13, IL18, IL1A, IMPACT, INPPL1, IRS1, ISG15, ITGB2, KCNF1, KCNH6, KCNJ15, KEL, KLK7, KRAS, LBP, LIN28A, LLGL2, LMOD3, LRPAP1, LRRC8A, MAP3K21, MAPK1, MET, METTL3, MFHAS1, NCF1, NCKIPSD, NEFH, NHLH2, NME1, NPHP1, NPM1, NUP210L, OR10G4, OR8H3, ORAI2, PABPC4, PIK3R2, PKIB, PKP2, POLD1, PPARG, PRKACB, PRKD1, PSEN1, PSMB4, PSMB7, PSMC1, PTCH1, PXN, RAB5C, RALB, RAN, RBM8A, RBP4, RBPJ, RGPD2, RHOC, RNASE2, RORB, RPLP0, RPS6KA4, RYR2, SDCBP, SDHA, SHC1, SHTN1, SMARCA2, SMO, SNCA, SNU13, SOCS1, SOST, SOX10, SOX4, SPARC, SPDYC, SPINT1, SPTBN5, STAM, STC2, STK11, STRADB, STX1A, SULT1A2, TCAP, TERT, TFPI, TFR2, THRB, THY1, TMBIM1, TRAF6, TRAT1, UBB, UPF1, USP17L3, USP47, USP50, WAS, WDR11, ZDHHC21, ZFP36L1, ZP3, ZRANB3, ZSWIM5, ZSWIM6
Column: bt-30-1-98-supple2.xlsx-GO_BP-Unnamed_738

Genes (154): AAAS, ABCC8, ADGRB1, AQP3, AR, ARF1, ARHGAP4, ARL2, ASCL1, ASH1L, ATRIP, AXIN1, BCL2, BCL2L1, BCR, BMERB1, BMP8A, BMPR2, BRCA1, C8B, CACNA1C, CACNB2, CCL11, CD27, CDK10, CHP2, CHRNA10, CLPSL2, CPNE5, DGAT2, EIF6, EPB41L5, FBXW4, FIS1, FZD4, GPHRA, H2BC11, H4C2, HECTD3, HES7, HOMER3, IDE, IFI16, IHH, IL1B, ILF3, INS, INSIG1, KCNG1, KCNIP4, KCNJ16, KIAA0319, KIT, KLF4, KLHL13, KMT5A, KRT75, LGMN, LLGL1, LTA, MAPK3, MAPK7, MAPKAPK2, MCU, MEF2C, MESP1, MXD1, MYCBPAP, MYT1, NARS2, NDE1, NDUFAF7, NEFL, NGRN, NIPA2, NME2, NOD2, NOP2, NPFF, NPHS1, NPPA, NRP1, OR10G7, OR5T3, OVOL2, PANK2, PBXIP1, PI4KA, PLA2G1B, PMFBP1, POLD2, POU4F3, PRKAA1, PRKACG, PRKAG2, PRKAR1A, PROX1, PSEN1, PSEN2, PSMB8, PSMC2, PSTPIP1, RAB14, RAC2, RANBP2, RAP1GDS1, RAPGEF2, RB1, REEP4, RHOA, RHOBTB1, RIPK2, RNASE3, RNF43, RPLP1, RYR3, SBK2, SDHB, SERPINA6, SFRP1, SHTN1, SLC7A10, SMARCA4, SNAI1, SNU13, SOCS5, SORD, SOX11, SPAST, SPP1, SPPL2B, STAT3, STMN3, STT3A, STX3, SUFU, SULT1A1, TCTA, TFAP2B, TGFB1, TIAM1, TIE1, TNFRSF19, TNFSF18, TSC1, UBA52, UBASH3B, UBC, USP17L8, VPS37C, VWA2, WIPF1, YOD1, ZGPAT
Column: bt-30-1-98-supple2.xlsx-GO_BP-Unnamed_739

Genes (153): ABRAXAS1, ADGRB3, AJUBA, ALS2, ANAPC1, APOC1, AQP4, ARF6, ARHGAP44, ARID4A, ASCL2, ATF3, ATP2A2, ATRX, AUH, BARHL2, BCAS3, BMP6, BNIP2, BPHL, BRAP, C8B, C8G, CACNA1D, CALM2, CAMK2N1, CAPRIN2, CASP2, CAV3, CBFA2T2, CBX8, CCK, CCL13, CCNL1, CDK5R1, CER1, CPTP, DDRGK1, DYNLL1, EPS15L1, FZD8, GAREM1, GFRAL, GHRL, GPR68, GPRC5D, H1-10, HAP1, HOMER2, IDH1, IKBKB, IL15, IL2, IL23A, INSM1, INSR, IRS2, ISL1, ITGB7, JAK3, KCNH1, KCNK1, KCNK13, KDM2B, KMT5A, LCK, LILRA5, LRIG2, LRP1, MANF, MAP2K4, MAP4K4, MAPK8, MESP1, MFNG, MUC13, MYO18A, NBDY, NEK1, NKX3-1, NODAL, NONO, NPY5R, NR2F2, NSFL1C, OR5T1, PARP9, PARVA, PDE11A, PGAP1, PI4KB, PLD2, PLET1, POLE, PRDX2, PRKAA1, PRKAA2, PRKAR1A, PRKAR1B, PSEN2, PSMB5, PSMB9, PTK6, RAN, RAP1A, RASA1, RCC2, RELA, RELN, RGS1, RHOB, RNASE6, RPGRIP1, RPLP2, S100A8, SCD5, SDHC, SEC13, SEMA4G, SLC9A7, SMAD2, SMARCA2, SNX9, SOX15, SPTBN1, SRC, SRF, SRSF4, ST18, STX4, SULT1A3, SYT7, TBL1XR1, TGFB1I1, TGFB2, TICRR, TIFA, TIMP2, TIMP4, TMEM163, TRPV5, TSC2, TTBK1, UBB, UBE2I, USP17L7, USP42, VAMP7, VWC2, WNT1, WNT16, ZBTB7B, ZFP36L2
Column: bt-30-1-98-supple2.xlsx-GO_BP-Unnamed_740

Genes (155): AFAP1L2, AGRN, AKR1D1, APOH, ARHGAP24, ASCC2, ATF4, AURKA, B2M, BCL3, BOLL, BPIFB1, BRCA1, BRCA2, C9, CACNA1E, CALM3, CAMK2A, CAMK2D, CASP3, CBL, CBX2, CCL14, CEMIP, CHRNA9, COL23A1, CUL5, CYRIB, DET1, ELOVL7, FAS, GBA2, GORASP1, GPR65, GSTK1, HAND2, HES2, HTRA1, IDE, IDO1, IFT122, IGSF21, IL18, IL1A, IL21, IL27RA, IL2RA, IL33, INSR, IQSEC1, IRS2, ITGA1, ITK, IWS1, KCNK12, KCNK2, KCNQ5, KDM5A, KNSTRN, KPNA1, KRAS, LCP1, LRP4, LRSAM1, LTF, MAGEC2, MAP3K14, MAPK6, MAPK9, MGST1, MIB1, MRPL12, MSGN1, MTMR3, MYOCD, NANOGP8, NEK2, NMNAT1, NODAL, NOS3, NPY2R, NR4A3, NRAS, OR8B3, OR8K1, PCK1, PDX1, PIP4K2A, PLEC, POLE2, PPP1R1B, PRKAR1B, PRKAR2A, PRKDC, PSMB10, PSMB6, PSMC3, RAB7A, RANBP2, RAP2C, RB1, RETN, RFNG, RHOB, RNASEL, RNF10, RPS6KA4, RYK, S100A10, SAMD5, SDHD, SECTM1, SEMA5A, SERPINF1, SESN2, SET, SLC26A5, SLC30A10, SLC8A2, SMAD3, SMARCD3, SNX19, SNX6, SOD2, SOST, SOX12, SRD5A1, SRSF5, SSNA1, STAC2, STAP2, SULF2, SULT1C2, SUPT6H, SYT1, SYTL2, TEK, TGFB1, TGFB2, TGFB3, TLR2, TMEM108, TRPM1, TRPV2, TSG101, UBC, UBE2D1, UBE2R2, UBE3A, UBE3C, USP6NL, VPS37B, WNT3A, WNT5A, ZSWIM6
Column: bt-30-1-98-supple2.xlsx-GO_BP-Unnamed_741

Genes (154): ABCC8, AICDA, AIDA, AJAP1, ALKAL1, APOC2, AQP4, ARHGAP25, ASAH1, BAIAP2L1, BDNF, BGLAP, BRCA1, BRCA2, C5, CA13, CALR, CASP9, CBLB, CCL15, CCM2, CD14, CD34, DOCK4, DYNLL1, EDEM1, FAM3A, FASLG, FMN1, FMN2, H2BC13, H4C5, IFI27, IKBKB, IL1B, INCA1, INHBA, IRAK1, IREB2, ITGA2, ITLN1, ITPKB, JAM3, KARS1, KCNH2, KCTD17, KDM4D, KPNB1, LCK, LDHC, LRP6, LRRC4C, LTK, MAFB, MAPK13, MINDY4B, MME, MRPS12, MTMR2, MYADM, NCK1, NEK3, NETO2, NHERF1, NKRF, NOS3, NOTCH1, NOVA1, NR2E1, NRCAM, NT5E, OR5M9, OR8A1, OTUB1, PAM16, PANX2, PCGF1, PCK2, PCYOX1L, PDXP, PITPNA, PKP4, PLEK, PPARG, PPP1R14D, PPP1R3D, PRC1, PRDM16, PRKAR2A, PRKAR2B, PRKCA, PSEN1, PSMA1, PSMB7, PSMC1, PSRC1, PTAFR, PTGES2, PTK7, PTPRC, PYGO2, RAB44, RAC1, RANGAP1, RAP1B, RBBP4, RELN, RHOA, RING1, RNF125, RNF4, RNF8, ROCK2, SELP, SEMA4G, SFRP1, SIGLEC10, SIX4, SLC27A1, SLC30A1, SLC44A4, SLC4A4, SLC8A1, SMAD4, SMO, SNRPA1, SOCS3, SOX2, SPOCK1, SRSF6, ST14, STK11, SULT2B1, SUMO1, SYT4, TFE3, TGFB2, TGFB3, TIPE3, TLR4, TRAPPC4, TSPO, TXNDC2, UBASH3B, UBE2D1, UBE2D2, UNC119, UNG, WNT4, WNT7A, YIPF5, YPEL5, ZC3H12A, ZDHHC7
Column: bt-30-1-98-supple2.xlsx-GO_BP-Unnamed_742

Genes (153): ADIPOQ, ADIPOR1, APP, ARHGAP32, ARHGAP40, ARL2, ATG5, B2M, BANP, BAZ1B, BMP15, C1GALT1, C1QA, C1orf35, CACNA1F, CACNG8, CALM3, CAMK2A, CC2D2A, CCL16, CCL7, CD2, CNTN2, COPS7B, CWH43, CYP4F2, DUS1L, ENPP3, EXOC4, FBXO31, GALNT18, GOLPH3, H2BC15, H4C13, HERC1, HERPUD1, HES5, HYAL2, HYAL3, IFIT1, IFNA2, IL1B, IL2, IL2RB, INHA, INHBB, IRAK2, IRS1, ITGA5, ITGA8, JAK1, JAM3, KCNJ1, KCNK3, KLF4, KPNA2, LCN1, LEP, LHX8, LRP5, LRRC26, LYN, MAP4K3, MAPK3, MAPK7, MAPK8, MAPK8IP1, MED1, MICB, NDEL1, NEO1, NETO1, NOTCH1, NOVA2, NR2E1, NT5E, NTRK3, NUCLEOLIN, OR5M10, OR6C1, OTULIN, PCID2, PDE6C, PDGFC, PF4, PKIB, PKMYT1, PLA2G1B, PNP, PPP1R9A, PRKAA1, PRKAA2, PRKAR2B, PRKCB, PSMA1, PSMA2, PSMB8, PSMC2, PSMC4, PTH, PTPRG, RABEP1, RAF1, RAP2A, RASAL3, RBBP5, RBBP7, RITA1, RNASE2, RNF5, RPS2, S1PR4, SAMD4B, SCIMP, SERPINF2, SFRP2, SHTN1, SLC2A9, SLC8A3, SLF1, SMAD5, SOD1, SORT1, SOX5, SPTBN2, SPTBN4, SREBF1, STX5, SULT2A1, TARS2, TAS2R38, TBC1D8B, TFRC, TGFBI, TGFBR1, THY1, TNKS, TRIM15, TRNP1, TTN, TXNDC12, UBE2D2, UBE2D3, UBP1, USP17L2, VAMP2, VAV1, VCY, WDR1, WNT10B, ZFP36L1, ZNF106, ZNF541
Column: bt-30-1-98-supple2.xlsx-GO_BP-Unnamed_743

Genes (156): ACAP1, ACTN4, ADAP2, ADIPOQ, ALKBH7, ANGPTL6, ANLN, AP3B1, APOC2, AR, ASPG, ATP5IF1, BECN1, BMP2, BTRC, C1QTNF12, C5AR1, C8G, CACNG7, CAV1, CCDC88A, CCL17, CCL19, CCRL2, CD36, CDC42, CLN6, CPEB1, CPEB4, CPLANE2, CPNE5, CXCL10, DCSTAMP, DDR2, DLG5, DMAC2, DRC9, EIF6, EVL, FAM20C, FIGLA, GALR2, GJD2, H2BC14, HACD3, HGS, HYDIN, IFNK, IL1RN, IL4, INHBA, ITGB1, JAK2, JCHAIN, JPH1, KCNJ2, KCNMA1, KCNQ1, KPNA3, KRT84, LEF1, LGALS3, LGALS9, LPCAT1, LPL, LTA, MAEL, MAP2K6, MAP3K15, MAPK7, MAPK9, MBD5, MIF, MIF4GD, MMP14, MOGAT2, MYDGF, NDN, NDUFA13, NFATC4, NME5, NPAS1, NPM1, NPPC, OR5M1, OR6C75, P3H1, PDPK1, PFN2, PGLYRP1, PLA2G2A, PLK1, PRKAA2, PRKACA, PRKCD, PRR5, PSEN1, PSMA2, PSMB9, PSMC3, PSMC5, PTPN9, PTPRJ, PXK, RAP2B, RARRES2, RBBP7, RHNO1, RHOC, RNASE3, RNF6, ROCK2, ROR2, RPS3, RRAGC, RTP2, S100B, SAV1, SCX, SEMA6A, SERPINH1, SLC25A28, SLC30A2, SLC6A5, SLC9A1, SMAD7, SOS1, SOX4, SOX9, SRC, SRF, STAR, STAT5B, STK3, STYX, TALDO1, TBL1Y, TBX19, TBX6, TENM2, TGFB1, TGFBR1, TGFBR2, TLR1, TMEM67, TNF, TRIM8, TRPV4, UBASH3B, UBE2D3, UNG, UNKL, USP34, VAMP7, VCL, WNT11
Column: bt-30-1-98-supple2.xlsx-GO_BP-Unnamed_744

Paper: PMC8724844 (part 117 of 138)
